Source: Rummagene, which extracts columns of genes from supplementary tables. Genes are given as human symbols even where the study used another organism, and not in the table's order.

Genes (14): GNPTAB, IL2RA, LHPP, PMAIP1, PRRC2C, RPL10A, RPL31, RPL9, SCMH1, SF1, TESC, TMEM71, UBB, UBXN4
Column: 40364_2024_723_MOESM4_ESM.pdf-0-EIF5B

Paper: PMC11756191
